Gene lists read by software from the paper's tables and supplementary files (Rummagene). Names were converted to human gene symbols, whatever the organism studied; row order is not kept.

Genes (33): FGL2, JMJD6, FNBP4, EXOC3, LYST, YWHAQ, MYO9B, CPEB4, UBALD2, INSIG2, SELENOK, AMD1, GPATCH2L, NSUN4, ARHGEF26, KLF5, JAK1, ATP1B3, MYO10, STK10, CARD16, ZFP36L1, TTC19, HPS3, NUDT21, IRF7, MESD, PHLDA2, MPDU1, KIF21B, APEX1, PTK2B, INAFM2
Column: 41467_2023_38994_MOESM8_ESM.xlsx-Af_unique_reQTLs-ensembl_id; 41467_2023_38994_MOESM8_ESM.xlsx-Af_unique_reQTLs-gene
Caption: in untreated monocytes or during stimulation with the other two pathogens. These criteria found 3**5**  Supplementary Data 5

Genes (19): IL1RAP, TAF1C, CAND1, POC1B, HRH1, GDF15, GGCT, MAPRE2, FRMD4A, ZFHX3, IRF8, UPP1, PPP3CA, ADM, TEC, CHSY1, STAT3, PRKCH, CSNK2A3
Column: 41467_2023_38994_MOESM8_ESM.xlsx-Nm_unique_reQTLs-ensembl_id; 41467_2023_38994_MOESM8_ESM.xlsx-Nm_unique_reQTLs-gene
Caption: in untreated monocytes or during stimulation with the other two pathogens. These criteria found 3**5**  Supplementary Data 5

Genes (56): HSD3B7, TAP2, NCF4, ETS2, ITGAV, MEI1, RGS1, CTSH, IREB2, ZBTB10, HBP1, CD86, IPMK, PTK2B, CFLAR, SPPL3, ZC2HC1A, PICALM, SLC15A4, MVP, TNFRSF10A, C1orf122, CEP68, TLR1, RCC2, TIMMDC1, ICOSLG, MARK3, PSMA4, C2CD4B, MARCHF9, SPATS2L, TENT4A, NIPAL4, SEC11A, NKX3-1, LPXN, TRIM26, BCKDK, NOTCH2, ERAP2, PTGER4, PRKCB, GNA15, MCM7, IMP3, CENPW, TENT4B, CYP27B1, RAB29, IRF8, AHI1, YPEL3, YME1L1, CYP1B1, GPX1
Column: 41467_2023_38994_MOESM9_ESM.xlsx-GWAS_catalog-Unnamed_1; 41467_2023_38994_MOESM9_ESM.xlsx-GWAS_catalog-Unnamed_2
Caption: cohorts and minimum 1000 cases per study were included. With these criteria, we found **6**  Supplementary Data 6

Genes (707): PRDM2, STIMATE, LTA, ACTR3, CTSH, SATB1, RGS12, ZFAND2A, LILRB1, ATP6V0A1, LIG1, ARFGAP3, MSH6, SPATA7, MSH2, DGKE, MTMR2, CTHRC1, DTX2, CYP27B1, CDS2, CASP10, SLC48A1, CD164, UBAC2, KCNMA1, RASSF3, SMIM10L1, SKIC3, PLXND1, NFRKB, C1orf216, RTCA, RALA, SCG5, MS4A7, NIPAL1, FOXJ2, PCK2, PDSS1, NDUFS5, TXNDC15, GPAT4, BIN2, TRIM28, PTGER4, RUNX1, MAS1, CREG1, TDRD3, RCSD1, BMF, INF2, PAK2, SLC2A9, TMOD3, OSGEP, TMEM170B, SLA, ADPRHL1, CFLAR, TLR1, SPATS2L, ADPRM, TMEM9B, TIFA, TTYH2, DCXR, TENT4A, STIM2, STK4, ARHGAP32, POR, FPGT, SLX4IP, BAMBI, HK2, TTLL4, NARF, IRF7, LCP1, CERS6, ZBTB1, FAAP100, CYP3A5, YKT6, ST3GAL5, YME1L1, TP53INP1, IMMT, HIP1, UPP1, IL36RN, YIPF1, CAND1, HNRNPA2B1, HBEGF, NRIP3, LRRC8B, CLDND1, JAK1, GGCT, MBNL1, AMPD2, CLINT1, DUSP16, DNAJB6, STAT3, SEC11A, HIPK3, C12orf75, GADD45B, SIDT2, HS3ST3B1, RNF144B, PLEK, TNS3, CCDC32, PINK1, BAIAP2L1, HECW2, POC1B, ELOC, PRKCH, PPA2, PDGFA, BMP6, CLIP2, SGTB, MMP10, TACSTD2, WDHD1, GNA15, POLR3H, PIK3R1, MYO10, PIGX, ARL14EP, MARK3, TRIM26, TMEM109, MARCHF9, PACSIN2, RNF187, BTBD19, TMCC2, LDLRAD4, WDR91, RNF19A, LYST, PGAM5, NCF4, ATP1B3, MPC2, TRAF3IP3, CD47, ZSCAN5A, TNFRSF21, GPX1, SOWAHC, SUCO, ING5, MESD, ITGAV, SMC6, VASP, VPS13C, SLC16A1, MAPKAPK2, GP1BA, FGD2, GREM1, COPB1, INTS8, NCF2, LPXN, FKBP15, ABHD2, KLF5, UBE2E2, ARHGEF2, SMAP2, BCAT1, PPP1R17, CD55, PGGT1B, RAB31, ADAP1, CRYZ, DYNLT2B, RHOU, ERAP2, PPP3CA, PPP2R3C, SERPINE1, APBB1IP, SOS1, MPHOSPH9, ZFP36L1, SMG9, UBE2D1, OPTN, DAXX, INAFM2, SLC30A5, SLCO3A1, LGALS2, D2HGDH, STK17B, PLEKHA2, PRR3, PTK2B, DTX4, FNDC3B, STK10, TMEM123, NDUFAF1, IPO5, XRCC1, LRP12, YPEL3, REST, PHF7, CEP192, FAM234B, PLD1, FLNB, CFAP99, GPR84, UBASH3B, SMCO4, PICALM, SNX16, CYP1B1, DNAI3, LHFPL2, MARCHF1, ZC3H18, PGAP6, SLC35E4, SPPL3, GFOD1, C1orf122, NOA1, SLFN5, AMDHD1, MPDU1, MRPL18, REXO2, PHACTR2, AIMP2, EPAS1, TRPM2, LSM7, RAB29, ZDHHC7, ARHGAP25, GTF2A1, TAP2, GPD2, KIF21B, LEPROT, USP30, GAS2L3, RPP40, MKRN2, ASB1, CENPW, FIG4, DUSP18, SLC25A24, DNASE2, MRPL32, SCAMP1, MAP2K4, EXOSC9, VPS35, TSG101, MTHFR, CD82, PPP1R11, C19orf47, C3AR1, RHOG, PTTG1IP, AGFG1, HEG1, ATP6V1A, UST, TMEM71, RAC1, POLR1F, CD274, ADK, THAP3, ADIPOR1, ATIC, MEI1, VSIR, DRAM2, SIRPA, EOGT, TNFAIP6, GDF15, MRPL42, FAM111A, LPCAT1, TMEM120A, ARHGAP21, ETS2, PPTC7, SELENOK, CEP19, PAXIP1, HIVEP3, ENOSF1, TEC, TNS1, HDAC7, WRAP73, TMEM65, MTRFR, PGM2, RNF24, GLUL, MRPL54, OAT, DNTTIP1, SERPINB6, MFF, ZC2HC1A, TENT4B, ARHGEF26, MMP1, PLEKHM2, DUSP3, TET2, DIP2A, CSTA, KCTD12, EIF2AK1, MCM7, TECPR2, AHI1, RAB18, RCC2, VASH1, MCM3AP, TTC19, TFRC, DMXL1, SIRAL2, IREB2, TNFRSF10A, HSDL1, FOXK2, SH3BP5L, ABCA7, SLC37A3, HLA-A, ISOC2, MRPL51, STEAP4, RAB20, OSBPL5, CYB5R3, HES1, TMEM176A, CDCA4, CHSY1, RRM1, BZW1, SLC13A3, TMEM87B, OCSTAMP, ARF4, TIMMDC1, ABTB2, FERMT2, NADSYN1, TRMT44, C2CD4B, CYTH4, PSD4, SERPINB1, PKN2, CTSC, HBP1, ME2, CYB5R1, PNPLA1, SMCHD1, PSEN2, ASF1B, CD86, ATP6V1B2, IRF2BPL, SEL1L3, GPR183, G0S2, VDR, BASP1, MAPRE1, CCRL2, METTL6, ADSS2, MFN2, ITGAX, TMEM64, NDUFB1, INSR, HPS3, CEACAM3, IL36G, ADAM17, NSUN2, CHST15, SNRNP27, FNDC3A, PAPSS1, FCAMR, MAF, CLEC2B, UGP2, SLC15A4, GLRX, ZBTB10, DENND3, TAF1C, NCOA1, INSIG2, PNPLA8, CPM, SPSB1, TK2, CTSS, PITPNC1, GSPT1, TBC1D14, ACOT11, UBTD2, PRKD3, CPEB4, IMP3, LILRB2, PKD2, ELP2, KCNJ11, MYO9B, SLC25A37, HRH1, STEAP1, PIM1, SPTLC2, RTN2, ARID4A, IST1, ST3GAL3, ATP8B4, HAUS5, SIGLEC10, ARRB2, VEGFA, HUS1, TMEM41A, IVNS1ABP, VAMP4, DIPK2A, SPSB2, ABCG1, NCAPG2, NFAM1, COP1, TMPO, C6orf120, UBALD2, RGS1, NXN, KCTD20, GPATCH2L, RCBTB2, OCEL1, IRF8, GM2A, CCDC69, CTSB, AP3B1, WDR1, ACSL5, KCTD7, NRIP1, APEX1, NOTCH2, VPS37C, NR3C1, HECTD1, RGS2, CRADD, ASAH1, IPMK, LXN, CBFA2T3, TMOD2, TPST1, ARRDC3, MRPS7, CEP164, KLHL24, NSFL1C, GORAB, OTUD1, DSTYK, EPG5, F5, C1GALT1, JMJD6, CPEB2, SERPINE2, SYT17, IGF2R, PITPNA, PLPP3, RHBDD2, JAG1, DHCR7, PHTF2, MRPS6, PACC1, SORBS3, NUDT21, CPNE1, GGA2, FRMD4B, DDX60L, TSPAN33, NSUN4, SAMM50, TBCA, FANCA, ADM, FPR3, EXOSC6, SART3, NUDT15, PPP3R1, SGK1, NLN, MICAL2, SLC39A8, CASP1, LRRC25, CARD16, DNAJC8, AMD1, MAP3K20, PTAFR, IFNGR1, AP1S3, ARL5B, BID, VDAC2, DDR2, GOLGA7, NDUFB9, NCR3LG1, IFNAR2, SNX11, PPP1CB, PPFIBP2, LTBP2, B4GALT5, SRGAP1, BANP, MCOLN2, RUSC1, UBE2H, TBC1D8, PAFAH1B2, PLCB1, GPR31, SLC17A5, MPZL1, DHX32, SPEN, NBN, DNAAF11, RPTOR, CCR5, ZFHX3, CCDC170, PHRF1, CCT3, RIF1, PIGH, IQSEC1, YPEL4, PHF20L1, YWHAQ, ATF5, IL4I1, ZNF283, ASAP1, CYTH3, FGL2, NKX3-1, HSD3B7, TXNRD1, WBP2NL, EAF1, FMO5, SIRAL1, MAP3K4, ETV3L, PRKAG1, CHEK2, MAN2A1, IAH1, TMED8, PSMA4, MTA2, RAB3IP, ARHGAP9, MVP, OXR1, GCC2, ST3GAL6, KLHL6, SLC1A5, RAPGEF2, PDGFRB, ARHGEF40, SLC4A7, STK38L, TRIM24, SQOR, PHLDA2, ISG20, ZP3, CPSF2, THRA, CPOX, ICOSLG, EMC2, EPS15, PRKCB, SNX9, TMEM51, MAPRE2, TM2D3, NIPAL4, VOPP1, NCR1, CYBC1, MASTL, FNBP4, RYBP, CSNK2A3, ERBIN, SLAMF9, BTBD7, SH3BP2, PAM, FARSA, ZNF516, MS4A14, CEP68, UFSP2, ADAD2, NOD1, RAD51C, MMP7, BTN3A1, BCKDK, PSTPIP2, MYO1D, RHOQ, KCNK5, THEMIS2, SFMBT2, SLC25A11, MBD2, BKGD, ADORA2B, FRMD4A, SAP30BP, KLHL12, MMP24OS, MAP3K13, EXOC3, CDA, CHMP1B, KPNA1, UCP2, ANXA5, MACO1, MAML3, IL1RAP, SEMA4D, PTP4A1, GSDMA, WIPI1, SLC5A3, PRPF40A, SPOPL, PLAUR, DCPH1, LPL
Column: 41467_2023_38994_MOESM6_ESM.xlsx-reQTLs-ensembl_id
Caption: reQTLs (Fig. 2a). Of those, 10–18% were timepoint-specific with significantly different regression slopes for **3**  Supplementary Data 3

Genes (704): LTBP2, DTX2, UPP1, EXOC3, UGP2, HBP1, ARF4, UBE2D1, DUSP16, PNPLA8, HIP1, NFAM1, ZFAND2A, DNAJB6, C12orf75, TPST1, RPTOR, SPTLC2, SRGAP1, REST, IRF7, TRIM24, APBB1IP, AGFG1, CLINT1, ZC2HC1A, EOGT, AMD1, SCAMP1, AHI1, DGKE, RAB3IP, PKN2, VSIR, RALA, HLA-A, TTYH2, DMXL1, UBTD2, POC1B, PIGX, TLR1, NCAPG2, MRPS6, DUSP18, PPP1R11, TXNRD1, POLR3H, CRADD, DNAJC8, NADSYN1, EMC2, SGK1, IAH1, TXNDC15, ZC3H18, ADAM17, ZP3, RAPGEF2, SERPINB1, MYO9B, DCPH1, GSDMA, SLX4IP, NFRKB, PTK2B, DDX60L, UST, MRPL51, VASP, MTA2, LILRB2, INSIG2, CCDC69, ATP6V1A, PGM2, ICOSLG, IST1, MPC2, VEGFA, APEX1, CYB5R1, ATP6V1B2, PSD4, HES1, TMEM123, SOS1, OCSTAMP, ARHGEF40, RGS1, SFMBT2, GREM1, UFSP2, PTGER4, THEMIS2, TMEM176A, SNX11, CPEB4, RNF187, TBC1D8, GPD2, GGA2, UBALD2, UBE2H, NDUFAF1, ENOSF1, RAC1, RIF1, YIPF1, CCRL2, MARCHF1, CEACAM3, VPS35, STK10, CARD16, ZSCAN5A, NKX3-1, DHCR7, PAXIP1, CYTH4, STEAP1, HS3ST3B1, TAF1C, SORBS3, LGALS2, GFOD1, VOPP1, ARID4A, SLA, PPP3R1, SMG9, IQSEC1, PRKCB, FNBP4, B4GALT5, NCOA1, STIMATE, NBN, ARHGAP32, MAS1, TENT4B, CYP27B1, POLR1F, C19orf47, SPATA7, TMEM51, HSDL1, SIRAL1, SART3, G0S2, MMP10, PICALM, ISOC2, BID, TMEM120A, INAFM2, DENND3, ATP6V0A1, MARK3, BCAT1, HK2, CCR5, PHACTR2, TMEM65, ITGAX, IL1RAP, IPO5, DRAM2, NOA1, BAIAP2L1, HIVEP3, HSD3B7, FPGT, MAP3K13, MAF, MRPL32, MTHFR, MRPL18, DSTYK, BMF, MARCHF9, CASP1, PIM1, PLPP3, STAT3, CYP1B1, CREG1, MAPKAPK2, YWHAQ, TTC19, SLC25A24, FOXJ2, ASB1, CFLAR, GPX1, ARHGAP9, NIPAL1, CENPW, IRF8, TMED8, DDR2, ASAP1, KCNK5, VASH1, HRH1, BKGD, PPP1R17, ADPRHL1, ELOC, PRPF40A, GLUL, SERPINE1, FOXK2, SPATS2L, SPSB2, SOWAHC, CCDC32, GORAB, NLN, SPEN, MAPRE2, LTA, PTAFR, VPS37C, TMEM64, PPFIBP2, LEPROT, CTHRC1, PDSS1, ACSL5, NDUFB9, CDS2, VDR, ACTR3, INSR, EXOSC6, GPATCH2L, CLIP2, MPZL1, MFF, LYST, EIF2AK1, LILRB1, SLC1A5, PACSIN2, TMPO, SYT17, DUSP3, CAND1, ZBTB1, ABHD2, WRAP73, TRAF3IP3, TMOD2, ATF5, ZNF283, CSTA, CLEC2B, STEAP4, CYB5R3, SLC16A1, LIG1, CDA, MICAL2, DIP2A, SLC13A3, RTCA, CCDC170, IVNS1ABP, RHBDD2, LHFPL2, PLD1, PHLDA2, SIRPA, PSMA4, KCTD12, ADPRM, FARSA, RNF19A, ASF1B, MTRFR, TMEM41A, MSH2, AP3B1, NDUFS5, PLXND1, PAFAH1B2, CTSH, SERPINB6, FERMT2, SLC15A4, SUCO, TMEM109, MCM7, MACO1, ARFGAP3, RAB29, PRR3, GLRX, LRP12, MRPS7, MASTL, C1orf122, TFRC, LRRC25, SIGLEC10, TMEM71, MBNL1, STIM2, CASP10, FMO5, ZDHHC7, OTUD1, OAT, CBFA2T3, C1GALT1, MBD2, C3AR1, BMP6, ADAP1, DNASE2, RHOQ, SPSB1, NCR3LG1, ETV3L, WDHD1, TMEM87B, CYBC1, CYTH3, PDGFA, PHF7, KCNMA1, PGGT1B, PPP1CB, PTTG1IP, PGAM5, WBP2NL, SMAP2, ASAH1, GADD45B, FGD2, PACC1, TNFRSF10A, LSM7, ETS2, VAMP4, TRIM26, TMCC2, STK4, OPTN, KLHL6, MFN2, GPAT4, ISG20, GM2A, PINK1, TDRD3, SNX9, MAPRE1, NCR1, PPP3CA, RGS2, ARHGEF2, EPS15, IFNGR1, ERAP2, THAP3, NCF2, PAPSS1, TTLL4, CPM, PNPLA1, GPR31, MYO1D, GPR183, HECTD1, GGCT, C2CD4B, C1orf216, SAP30BP, ATP1B3, CEP192, DIPK2A, LXN, TIFA, TK2, RCBTB2, MMP24OS, KLHL12, PPA2, FIG4, MEI1, TMOD3, STK17B, PKD2, GNA15, CLDND1, COPB1, TM2D3, SMC6, USP30, AMPD2, TIMMDC1, CHEK2, IGF2R, RCSD1, PSTPIP2, RNF24, ADORA2B, BTN3A1, LRRC8B, JAK1, CD55, DNAAF11, SEMA4D, FAM111A, COP1, HUS1, F5, GCC2, HEG1, HAUS5, IREB2, DTX4, BASP1, PLCB1, MESD, RAD51C, TBCA, MCM3AP, OCEL1, NR3C1, JMJD6, EPG5, LCP1, SLC37A3, SLFN5, MRPL54, TNS1, FANCA, RHOG, ING5, SQOR, MAP2K4, MMP7, PGAP6, MAN2A1, HIPK3, PAM, DNAI3, LPXN, NSUN2, MRPL42, KPNA1, MS4A7, FRMD4A, FRMD4B, MSH6, INTS8, TAP2, LDLRAD4, CHST15, BCKDK, VDAC2, PLEKHM2, SMCO4, METTL6, RRM1, TSG101, RUSC1, TNS3, ATIC, MKRN2, INF2, RYBP, ZBTB10, SIRAL2, NUDT21, TECPR2, MMP1, KCNJ11, ARL5B, YPEL4, RASSF3, TMEM170B, ADK, KLF5, SLAMF9, SLC30A5, GPR84, PHRF1, KCTD20, NOD1, UBAC2, VPS13C, TENT4A, TP53INP1, SLC4A7, RGS12, PHF20L1, CPSF2, SCG5, PIGH, D2HGDH, TEC, KCTD7, SLC25A37, IMP3, JAG1, PLAUR, ARHGEF26, ZFHX3, SLC48A1, AIMP2, CD164, SAMM50, PTP4A1, MCOLN2, TBC1D14, EAF1, UBASH3B, UBE2E2, SATB1, DYNLT2B, ARRB2, CEP164, PPP2R3C, MAP3K4, CERS6, CD274, HPS3, CPEB2, BAMBI, TSPAN33, MAML3, SPPL3, YPEL3, SLC25A11, RAB20, ADSS2, ITGAV, CPNE1, GDF15, PDGFRB, SH3BP5L, TET2, OXR1, DNTTIP1, ARL14EP, TRPM2, PHTF2, PLEK, C6orf120, UCP2, PRKCH, CD82, PITPNC1, FNDC3A, RAB31, PIK3R1, ACOT11, MTMR2, BIN2, GP1BA, PITPNA, LPL, MVP, NSFL1C, ELP2, ANXA5, GOLGA7, ST3GAL3, SLC35E4, SH3BP2, CD86, PLEKHA2, SGTB, ARHGAP25, SPOPL, OSGEP, CRYZ, FPR3, ADIPOR1, PRDM2, SNRNP27, NCF4, NARF, GAS2L3, CSNK2A3, IL36RN, PRKD3, GSPT1, CD47, WDR1, PSEN2, RPP40, FKBP15, REXO2, CPOX, BZW1, CCT3, FLNB, TRIM28, ARRDC3, SLC2A9, NIPAL4, CEP68, FNDC3B, BANP, AP1S3, IPMK, PCK2, SKIC3, CTSB, NRIP3, GTF2A1, ABCA7, DHX32, ZFP36L1, PRKAG1, IL36G, RAB18, ABTB2, EXOSC9, FCAMR, IRF2BPL, AMDHD1, BTBD7, TNFAIP6, SEC11A, HNRNPA2B1, RUNX1, NUDT15, DAXX, NXN, FAM234B, YME1L1, RHOU, IL4I1, NDUFB1, CEP19, SLCO3A1, CTSC, TACSTD2, EPAS1, YKT6, NRIP1, NSUN4, ST3GAL6, KIF21B, WDR91, SIDT2, ERBIN, CHMP1B, THRA, TNFRSF21, PAK2, HDAC7, ABCG1, MS4A14, IMMT, RTN2, LPCAT1, FAAP100, HECW2, SLC5A3, CHSY1, ADM, MPDU1, ME2, MPHOSPH9, ST3GAL5, SLC39A8, WIPI1, BTBD19, XRCC1, KLHL24, SLC17A5, ZNF516, MYO10, TMEM9B, SERPINE2, FGL2, DCXR, NPEPL1, HBEGF, SMCHD1, ATP8B4, STK38L, TRMT44, POR, SNX16, IFNAR2, ADAD2, CDCA4, NOTCH2, RNF144B, OSBPL5, RCC2, ARHGAP21, CTSS, CYP3A5, PPTC7, SEL1L3
Column: 41467_2023_38994_MOESM6_ESM.xlsx-reQTLs-gene
Caption: reQTLs (Fig. 2a). Of those, 10–18% were timepoint-specific with significantly different regression slopes for **3**  Supplementary Data 3

Paper: PMC10241821 (part 1 of 3)
